Paper: PMC1769376
Gene lists read by software from the paper's tables and supplementary files (Rummagene). Names were converted to human gene symbols, whatever the organism studied; row order is not kept.

Column: 1471-2164-7-328.nxml--qPCR_Validation
Caption: selected regardless of their levels of expression on the various microarrays. Our results (Table **4**)  Results of validation by qRT-PCR alongside detection of differential expression by microarray demonstrating qualitative agreementGene NamePEG10PLAGL1SGCEIGF2DLX5DCNGRB10CD81COMMD1CDKN1CIGF2R
Genes (11): CD81 CDKN1C COMMD1 DCN DLX5 GRB10 IGF2 IGF2R PEG10 PLAGL1 SGCE
